Paper: PMC7025591 (part 1 of 3)
Gene lists read by software from the paper's tables and supplementary files (Rummagene). Names were converted to human gene symbols, whatever the organism studied; row order is not kept.

Column: Table_3.XLSX-Planilha1-Gene_names
Caption: samples, confirming the efficiency of EB decellularization (Supplementary Figure 5A). Mass spectrometry data analysis (**Supplementary Table 3**)  Click here for additional data file
Genes (1917): A1BG, AAAS, AACS, AARS1, AARS2, AASS, AATF, ABCB6, ABCD3, ABCE1, ABCF1, ABCF2, ABCF3, ABHD12, ACACA, ACAD10, ACAD11, ACAD9, ACADM, ACADSB, ACADVL, ACIN1, ACLY, ACO2, ACOT7, ACOT9, ACP1, ACSF2, ACSL1, ACSL3, ACSL4, ACTBL2, ACTG1, ACTL6A, ACTN1, ACTN2, ACTN3, ACTN4, ACTR1A, ACTR2, ACTR3, ADAMTS1, ADAMTS15, ADAMTS3, ADAMTSL4, ADAR, ADD1, ADH5, AFDN, AFG3L2, AFM, AFP, AGK, AGPAT1, AGPAT5, AGPS, AGRN, AGTPBP1, AHCTF1, AHCY, AHSA1, AHSG, AIFM1, AIMP2, AK1, AK4, AKR1A1, AKT2, ALB, ALDH18A1, ALDH1B1, ALDH2, ALDH3A2, ALDH4A1, ALDH6A1, ALDH7A1, ALG1, ALG3, ALKBH5, ALPL, ANAPC1, ANAPC5, ANAPC7, ANGPT1, ANP32E, ANXA1, ANXA5, ANXA6, AP1G1, AP1S2, AP2B1, AP3B1, AP3D1, AP3M1, APBB1, APMAP, APOA2, APOE, APRT, AQP1, AQR, ARCN1, ARF4, ARF5, ARF6, ARHGAP1, ARHGAP17, ARHGAP4, ARHGEF2, ARID3B, ARL1, ARL14EP, ARL3, ARMC6, ARMC8, ARMCX1, ARMCX2, ARPC1A, ARPC1B, ARPC2, ARPC3, ARPC5, ARPC5L, ARSL, AS3MT, ASCC2, ASCC3, ASMTL, ASNS, ATAD1, ATG4B, ATIC, ATL2, ATP13A1, ATP1B1, ATP2A2, ATP5F1A, ATP5F1B, ATP5F1C, ATP5F1D, ATP5MG, ATP5MK, ATP5PB, ATP5PD, ATP5PO, ATP6AP1, ATP6V0C, ATP6V0D1, ATP6V1A, ATRX, ATXN10, AURKA, AURKB, B3GALT1, B4GALT4, BAG2, BANF1, BAX, BAZ1B, BCAM, BCAT1, BCCIP, BCKDHB, BEND3, BGN, BIN3, BIRC6, BLVRA, BLVRB, BMP1, BMP5, BMPER, BMS1, BOP1, BRAT1, BRIX1, BSG, BST2, BTAF1, BTBD10, BUB3, BUD31, BYSL, BZW1, BZW2, C1QBP, C1QTNF4, CACYBP, CAD, CALR, CAMK2D, CAND1, CANX, CAPN1, CAPN8, CAPZA1, CAPZA2, CAPZB, CARHSP1, CARM1, CASQ1, CAVIN1, CBR1, CBR3, CBS, CCAR2, CCDC141, CCDC150, CCDC178, CCDC80, CCNT2, CCT2, CCT3, CCT4, CCT5, CCT6A, CCT7, CCT8, CD59, CDC123, CDC16, CDC23, CDC34, CDC42, CDC42BPB, CDC73, CDCA7L, CDH1, CDH16, CDH2, CDHR3, CDIPT, CDK5, CDK9, CDKN2AIP, CEBPZ, CECR2, CELF1, CENPV, CEP164, CER1, CFAP20, CFL1, CGNL1, CHAF1B, CHCHD3, CHD1, CHD1L, CHD2, CHD4, CHD7, CHEK1, CHERP, CHMP2A, CHMP4B, CHMP7, CHP1, CHST14, CHTF18, CHTOP, CIP2A, CISD2, CKAP4, CKAP5, CKB, CLASP2, CLIC1, CLIC4, CLPTM1, CLPX, CLTA, CLTC, CLU, CLUH, CMSS1, CNIH4, CNN2, CNOT1, CNOT9, COASY, COG5, COIL, COL11A1, COL12A1, COL18A1, COL1A1, COL1A2, COL21A1, COL22A1, COL2A1, COL3A1, COL4A1, COL4A2, COL4A3, COL4A5, COL4A6, COL5A2, COL6A1, COL6A2, COL6A3, COPA, COPB1, COPB2, COPG1, COPG2, COPS3, COPS4, COPS5, COPZ1, CORO1C, COX11, CPA4, CPNE1, CPNE3, CPS1, CPSF1, CPSF2, CPSF3, CPSF6, CPSF7, CPT1B, CPT2, CPZ, CRABP1, CRABP2, CRISPLD1, CRKL, CRLF1, CRMP1, CRNKL1, CRPPA, CRTAP, CRYAB, CS, CSDE1, CSE1L, CSK, CSNK2A2, CSTA, CTBP1, CTBP2, CTHRC1, CTNNA1, CTNNA2, CTNNA3, CTNNB1, CTNNBL1, CTNND1, CTPS1, CTR9, CTSD, CUL3, CUL7, CWC22, CXCL12, CXorf38, CYB5R3, CYC1, CYP2S1, CYP51A1, DAD1, DAP3, DARS1, DARS2, DAZAP1, DBN1, DBT, DCAF13, DCAF7, DCAKD, DCD, DCPH1, DCTN2, DCUN1D5, DCXR, DDOST, DDX1, DDX10, DDX11, DDX17, DDX18, DDX20, DDX21, DDX23, DDX24, DDX27, DDX39A, DDX39B, DDX41, DDX46, DDX47, DDX5, DDX50, DDX52, DDX54, DDX56, DDX6, DECR1, DEK, DEPDC1B, DERL1, DES, DHCR7, DHFR, DHRS4, DHRS7B, DHX15, DHX16, DHX30, DHX36, DHX37, DHX38, DHX40, DHX9, DIMT1, DIPK2A, DIS3, DKC1, DKK3, DLAT, DLST, DMD, DNAAF5, DNAH17, DNAJA1, DNAJA2, DNAJA3, DNAJA4, DNAJB1, DNAJB11, DNAJB12, DNAJC10, DNAJC11, DNAJC13, DNAJC16, DNAJC2, DNASE1, DNM1L, DNM2, DNM3, DNMT1, DNMT3A, DNMT3B, DNTTIP2, DPM1, DPPA4, DPYSL2, DRG1, DRG2, DSC2, DSG2, DSP, DSTN, DTYMK, DYNC1H1, DYNLT1, EARS2, ECHS1, EDC4, EDIL3, EEF1A2, EEF1G, EEF2, EFTUD2, EGFL7, EHD4, EI24, EIF2AK2, EIF2AK4, EIF2B4, EIF2B5, EIF2D, EIF2S2, EIF3A, EIF3B, EIF3D, EIF3E, EIF3F, EIF3I, EIF3K, EIF3L, EIF3M, EIF4A1, EIF4A2, EIF4A3, EIF4G1, EIF4G2, EIF5, EIF5B, EIF6, ELAC2, ELAVL1, ELOB, ELOC, ELP1, ELP2, ELP3, EMC1, EMC2, EMC8, EMD, EMG1, EMILIN1, EMILIN2, ENO1, EPB41L2, EPHX1, EPPK1, EPRS1, ERCC2, ERCC6L, ERG28, ERH, ERICH1, ERLIN1, ERLIN2, ERMP1, ESF1, ESYT1, ETF1, ETFA, ETFB, EVI5, EXD2, EXOSC10, EXOSC3, EYA3, FADS2, FAF2, FANCD2, FANCI, FAR1, FAR2, FARP1, FARSB, FASN, FASTKD1, FASTKD2, FASTKD4, FASTKD5, FBF1, FBL, FBLL1, FBLN2, FBN1, FBN2, FBXL12, FBXO2, FDFT1, FDXR, FEN1, FERMT2, FGA, FGF2, FHL2, FHOD1, FKBP10, FKBP4, FKBP5, FKBP8, FLAD1, FLG2, FLII, FLNA, FLNB, FLNC, FLOT1, FLOT2, FN1, FOXB2, FOXRED1, FREM1, FREM2, FSBP, FSCN1, FSIP2, FTH1, FTO, FTSJ3, FUBP3, FUS, FXR1, G3BP1, G3BP2, G6PD, GAK, GAL3ST1, GALC, GALE, GALK1, GANAB, GAPDH, GAPVD1, GAR1, GART, GBF1, GBP1, GCDH, GCN1, GDF6, GDI2, GEMIN4, GEMIN5, GET3, GET4, GFM1, GFM2, GFPT1, GFPT2, GHITM, GJA1, GLE1, GLG1, GLO1, GLRX3, GLS, GMDS, GMPS, GNA13, GNAI3, GNAS, GNB1, GNL1, GNL2, GNL3, GNL3L, GNPNAT1, GOLGA2, GOLT1B, GPC1, GPC2, GPC3, GPC4, GPC6, GPD2, GPI, GPX1, GPX4, GPX8, GRB7, GRHPR, GRID2, GRM1, GRPEL2, GRSF1, GRWD1, GSN, GSTCD, GSTK1, GSTO1, GSTP1, GTF2E1, GTF2H4, GTF2I, GTF2IRD2, GTF3C1, GTF3C2, GTF3C3, GTF3C4, GTF3C5, GTPBP1, GTPBP4, GUF1, GULP1, GXYLT1, GYS1, H1-0, H1-10, H1-2, H1-4, H1-5, H2AC21, H3-4, H3C1, H3C15, H4C1, HACD3, HACL2, HADH, HADHA, HADHB, HAPLN1, HAT1, HBS1L, HDAC1, HDAC2, HDAC3, HDHD5, HDLBP, HEATR1, HEATR3, HEATR6, HECTD1, HELLS, HIBADH, HIBCH, HK1, HK2, HM13, HMGCS1, HNRNPA0, HNRNPA2B1, HNRNPA3, HNRNPAB, HNRNPD, HNRNPF, HNRNPH1, HNRNPH2, HNRNPH3, HNRNPK, HNRNPL, HNRNPM, HNRNPR, HNRNPU, HNRNPUL1, HP1BP3, HPGD, HPX, HSD17B10, HSD17B11, HSD17B12, HSD17B4, HSD17B7, HSDL2, HSP90AA1, HSP90AB1, HSP90B1, HSPA14, HSPA4, HSPA5, HSPA8, HSPA9, HSPB1, HSPD1, HSPG2, HSPH1, HTATSF1, HTRA1, HTRA3, HTT, HUWE1, HYOU1, IARS1, IARS2, IDH1, IDH2, IDH3A, IDH3B, IDI1, IFI16, IGF2BP1, IGF2BP2, IGF2BP3, IGFBP7, IK, ILF2, ILK, IMMT, IMP3, IMP4, IMPDH2, INF2, INHBE, INTS11, INTS3, INTS4, INTS7, IPO11, IPO4, IPO5, IPO7, IPO8, IPO9, IQCB1, IQGAP1, IQGAP2, IST1, ISYNA1, ITGB1, ITIH4, IVD, JARID2, JUP, KARS1, KAT7, KDELR1, KDM1A, KDM2B, KDM3B, KDM5B, KDSR, KEAP1, KHDRBS1, KHSRP, KIAA1671, KIDINS220, KIF11, KIF13B, KIF1A, KIF22, KIF23, KIF26A, KIF2A, KIFC1, KLHL7, KNDC1, KNTC1, KPNA2, KPNA3, KPNB1, KRR1, KRT1, KRT10, KRT13, KRT14, KRT16, KRT17, KRT18, KRT19, KRT2, KRT31, KRT33B, KRT34, KRT38, KRT5, KRT6A, KRT6C, KRT7, KRT75, KRT79, KRT8, KRT85, KRT9, L1TD1, L2HGDH, LACTB, LAMA1, LAMA2, LAMA4, LAMA5, LAMB1, LAMB2, LAMC1, LAP3, LARP1, LARP4, LARP4B, LARS1, LAS1L, LBR, LCLAT1, LDB1, LDB3, LDHA, LDHB, LEFTY1, LEFTY2, LEMD2, LEMD3, LENG8, LETM1, LGALS1, LIG1, LIG3, LIN28A, LMAN1, LMAN2, LMNA, LMNB1, LMNB2, LONP1, LONP2, LOXL2, LPCAT1, LPCAT3, LPCAT4, LRAT, LRBA, LRG1, LRPPRC, LRRC40, LRRC59, LRRK1, LSG1, LSM12, LSM14B, LSM3, LTBP1, LTN1, LUC7L3, LUM, LYZ, MACF1, MACROH2A1, MACROH2A2, MAD1L1, MAD2L1, MAD2L2, MAGED1, MAGED2, MAGT1, MAK16, MAP1S, MAP2K1, MAP2K2, MAP2K3, MAP2K4, MAP2K6, MAPK14, MAPK15, MAPK7, MAPRE2, MARF1, MAT2A, MAT2B, MATN2, MATR3, MBD1, MBOAT7, MCCC2, MCM2, MCM3, MCM4, MCM5, MCM6, MCM7, MCMBP, MDH2, MDK, MDN1, MED1, MED23, MEST, METAP1, METTL1, METTL13, METTL16, MFAP1, MFAP2, MFGE8, MGST1, MGST2, MGST3, MIF, MIPEP, MKI67, MLEC, MLH1, MMP15, MMS19, MOCS3, MOGS, MPDU1, MPP2, MPST, MRE11, MRPL1, MRPL10, MRPL11, MRPL16, MRPL19, MRPL23, MRPL3, MRPL38, MRPL43, MRPL44, MRPS2, MRPS22, MRPS24, MRPS27, MRPS28, MRPS31, MRPS34, MRPS5, MRPS9, MRS2, MRTO4, MSH2, MSH3, MSH6, MSMO1, MT-ATP6, MT-CO2, MTA1, MTA3, MTCH1, MTCH2, MTDH, MTFR1L, MTHFD1, MTHFD1L, MTHFD2, MTMR14, MTOR, MTPAP, MTX2, MVK, MYADM, MYBBP1A, MYEF2, MYH1, MYH10, MYH14, MYH15, MYH3, MYH4, MYH6, MYH7, MYH9, MYL1, MYL3, MYL4, MYL6, MYL7, MYLK, MYO18A, MYO1B, MYO1C, MYO1D, MYO6, MYO9B, MYOM1, MYOZ2, NAA15, NAA16, NACC1, NAGK, NAMPT, NAP1L1, NARS1, NARS2, NASP, NAT10, NBAS, NBEAL1, NCAPD2, NCAPD3, NCAPG, NCBP1, NCLN, NCOA5, NCSTN, NDC1, NDUFA10, NDUFA5, NDUFA6, NDUFA9, NDUFB10, NDUFB4, NDUFS1, NDUFS2, NDUFS3, NDUFS8, NEB, NEBL, NEDD4, NEK9, NELFB, NES, NEXN, NID1, NID2, NIFK, NIP7, NIPBL, NIPSNAP1, NIPSNAP2, NLN, NLRC3, NLRC5, NLRP2, NME1, NOC2L, NOC3L, NOC4L, NOL10, NOL11, NOL6, NOL9, NOLC1, NOM1, NONO, NOP14, NOP2, NOP56, NOP58, NOP9, NPM1, NPM3, NRM, NRP2, NSDHL, NSF, NSUN2, NSUN5, NT5DC2, NTMT1, NTPCR, NUB1, NUBP2, NUCLEOLIN, NUDCD1, NUDCD2, NUDT16L1, NUF2, NUP107, NUP133, NUP155, NUP160, NUP188, NUP205, NUP210, NUP214, NUP35, NUP37, NUP43, NUP54, NUP58, NUP62, NUP85, NUP88, NUP93, NUP98, NXF1, NXN, OAT, OBSCN, OBSL1, OCIAD1, OCIAD2, OGA, OGDH, OGFR, OGT, OLA1, ORC2, ORC3, ORC4, ORC5, OSBPL8, OSBPL9, OSTC, OTUB1, OXSR1, P4HA1, P4HB, PA2G4, PABPC1, PABPC4, PABPN1, PAFAH1B2, PAFAH1B3, PAICS, PALM2AKAP2, PAPOLG, PAPSS1, PARN, PARP1, PASK, PAXBP1, PBRM1, PCBP1, PCBP2, PCID2, PCK2, PCNA, PCOLCE2, PCYOX1, PDCD11, PDCD6IP, PDHA1, PDHB, PDIA3, PDIA4, PDIA6, PDK1, PDK3, PDLIM5, PDLIM7, PDPR, PDS5A, PDS5B, PDXDC1, PEA15, PELO, PELP1, PES1, PEX14, PFKL, PFKM, PFKP, PFN1, PFN2, PGAM5, PGD, PGK1, PGRMC1, PGRMC2, PHB1, PHB2, PHF6, PHGDH, PI4KA, PICK1, PIGK, PIGS, PIGT, PIGU, PIK3C2A, PIK3R4, PIP, PIP4K2A, PIP4K2B, PIP4K2C, PKM, PKMYT1, PKP2, PLAA, PLD3, PLEC, PLEKHA7, PLIN2, PLK1, PLOD1, PLPP1, PLSCR1, PLXND1, PMEL, PMPCA, PMPCB, PMS1, PMVK, PNKP, PNMA1, PNN, PNO1, PNPLA2, PNPLA4, PNPLA6, PNPT1, PODXL, POGZ, POLD1, POLD2, POLD3, POLE, POLR1A, POLR1B, POLR1C, POLR2A, POLR2B, POLR2C, POLR2E, POLR2H, POLR3A, POP1, POR, POU5F1, PPIA, PPIB, PPIL4, PPP1CA, PPP1CB, PPP1CC, PPP1R7, PPP1R8, PPP2R1A, PPP2R1B, PPP2R5E, PPP4R1, PPP4R3A, PPP6C, PPP6R3, PRDM14, PRDX1, PRDX2, PRDX3, PRDX4, PRDX5, PRDX6, PRIM1, PRKACB, PRKAG1, PRKAG2, PRKAR1A, PRKAR2A, PRKCI, PRKDC, PRKRA, PRMT1, PRODH, PRORP, PRPF19, PRPF31, PRPF38A, PRPF40A, PRPF6, PRPF8, PRPSAP1, PRSS23, PRSS3, PRXL2A, PSAT1, PSIP1, PSMA3, PSMA4, PSMA5, PSMA6, PSMB2, PSMC1, PSMC2, PSMC3, PSMC4, PSMC5, PSMC6, PSMD1, PSMD11, PSMD12, PSMD13, PSMD14, PSMD2, PSMD3, PSMD4, PSMD5, PSMD6, PSMD7, PSMD8, PSME4, PSPC1, PTBP1, PTBP2, PTBP3, PTCD3, PTDSS1, PTGES2, PTGES3, PTPMT1, PTPN1, PTPN12, PTPN9, PTRH2, PUM1, PUM3, PUS1, PUS7, PWP2, PXDN, PYCR1, PYGB, QKI, QRICH1, RAB10, RAB13, RAB14, RAB18, RAB34, RAB3A, RAB3B, RAB3D, RAB3GAP2, RAB43, RAB7A, RACK1, RAD50, RADIL, RAE1, RALY, RAN, RANBP1, RANBP2, RANBP9, RAP2C, RARS1, RARS2, RAVER1, RB1, RBM12B, RBM14, RBM15, RBM19, RBM25, RBM28, RBM39, RBM47, RBM8A, RBPMS, RCC1, RCC2, RCL1, RCN2, RCOR2, RDH11, RECQL, REEP5, RFC1, RFC2, RFC3, RFC4, RFC5, RGS3, RHEB, RHOT1, RHOT2, RIC8A, RIF1, RIMOC1, RIN1, RIOX1, RNF213, RNH1, RNMT, RNPS1, RO60, RPA1, RPA3, RPEL1, RPF1, RPF2, RPL10, RPL10A, RPL11, RPL12, RPL13, RPL14, RPL15, RPL18, RPL18A, RPL19, RPL21, RPL22, RPL23, RPL23A, RPL24, RPL27, RPL27A, RPL28, RPL3, RPL30, RPL31, RPL32, RPL34, RPL35, RPL35A, RPL36, RPL37A, RPL38, RPL4, RPL5, RPL6, RPL7, RPL7A, RPL7L1, RPL8, RPL9, RPLP1, RPLP2, RPN1, RPN2, RPP30, RPS11, RPS12, RPS13, RPS14, RPS15, RPS15A, RPS17, RPS18, RPS19, RPS2, RPS20, RPS23, RPS24, RPS25, RPS27, RPS27L, RPS3, RPS3A, RPS4X, RPS5, RPS6, RPS7, RPS8, RPS9, RPSA, RRAS, RRAS2, RRM1, RRP1, RRP12, RRP1B, RRS1, RSF1, RSL1D1, RTCA, RTCB, RTN1, RTN3, RTN4, RTRAF, RTTN, RUVBL1, RUVBL2, S100A11, S100A9, SACM1L, SAE1, SAFB, SALL2, SAMHD1, SAMM50, SAP18, SAR1A, SARS2, SART3, SBDS, SCAF4, SCD, SCFD1, SCRN1, SDCBP, SDF4, SDHA, SEC11A, SEC13, SEC22B, SEC24A, SEC31A, SEC61A1, SEC63, SEH1L, SEMA3G, SEPTIN7, SEPTIN9, SERPINB9, SERPINE1, SERPINE2, SERPINH1, SETDB1, SF3A1, SF3A3, SF3B1, SF3B3, SF3B6, SFN, SFPQ, SFRP2, SFRP5, SGPL1, SH3PXD2B, SHMT2, SHPRH, SIGMAR1, SIN3A, SIRAL2, SIRT1, SKIC3, SKIC8, SKP2, SLC10A3, SLC12A1, SLC16A1, SLC22A10, SLC25A1, SLC25A11, SLC25A12, SLC25A13, SLC25A3, SLC25A4, SLC25A5, SLC25A6, SLC27A3, SLC27A4, SLC2A1, SLC30A5, SLC30A6, SLC39A7, SLC3A2, SLC4A7, SLC75A1, SLIRP, SLIT3, SMARCA1, SMARCA5, SMARCAD1, SMARCD2, SMC1A, SMC2, SMC3, SMC4, SMCHD1, SMG1, SMPD4, SMS, SMU1, SMYD1, SMYD3, SND1, SNRNP200, SNRPA1, SNRPD1, SNRPD2, SNRPD3, SNRPE, SNU13, SNX2, SNX27, SNX3, SNX4, SON, SPCS2, SPCS3, SPTAN1, SPTBN1, SPTLC1, SQSTM1, SRM, SRP14, SRP54, SRP68, SRP72, SRP9, SRPK1, SRPRB, SRPX, SRRT, SRSF1, SRSF10, SRSF11, SRSF3, SRSF6, SRSF7, SRSF9, SSB, SSBP1, SSR1, SSR4, SSRP1, STAG2, STAT1, STAT3, STAT5B, STK3, STK39, STK4, STOM, STOML2, STRAP, STT3A, STT3B, SUCLA2, SUCLG1, SUCLG2, SUGP2, SUGT1, SUMF2, SUN1, SUN2, SUPT16H, SUPT5H, SUPT6H, SURF4, SVIL, SYCP1, SYMPK, SYNCRIP, SYNE2, TAGLN, TARDBP, TARS1, TARS2, TAX1BP1, TBC1D15, TBC1D9B, TBCB, TBCD, TBCE, TBL3, TBPL1, TBXT, TCP1, TECR, TELO2, TENT2, TEP1, TEX10, TF, TFAP2C, TFCP2, TFRC, TGFBI, TGM2, THADA, THOC2, THRAP3, THSD4, THUMPD3, THY1, TIMELESS, TIMM13, TIMM21, TIMM44, TIMM50, TINAGL1, TJP1, TJP2, TK1, TKT, TMBIM6, TMCO1, TMED1, TMED10, TMED2, TMED9, TMEM109, TMEM126A, TMEM14C, TMEM161A, TMEM167A, TMEM198, TMEM201, TMEM209, TMEM214, TMEM259, TMEM33, TMEM43, TMEM97, TMOD1, TMPO, TMTC3, TMX1, TNC, TNNC1, TNNI1, TNPO1, TNPO2, TNPO3, TOMM40, TOMM70, TOP1, TOP2A, TOP2B, TP53I11, TP53RK, TPI1, TPM1, TPM2, TPM4, TPP1, TPR, TPRKB, TPT1, TRA2A, TRA2B, TRABD, TRAM1, TRAP1, TRIM23, TRIM24, TRIM28, TRIM33, TRIM55, TRIM71, TRIP11, TRIP12, TRIP13, TRMT10C, TRMT112, TRMT1L, TRRAP, TSFM, TSLIG3B, TSPAN10, TSR1, TTC27, TTF2, TTI1, TTI2, TTK, TTLL12, TTN, TTR, TUBA1B, TUBA1C, TUBA4A, TUBAL3, TUBB, TUBB2A, TUBB2B, TUBB3, TUBB4A, TUBB4B, TUBB6, TUBB8, TUFM, TUSC3, TXNDC17, TXNL1, U2AF2, U2SURP, UACA, UBA1, UBA2, UBA6, UBAP2L, UBE2K, UBE2N, UBE4B, UBR4, UBR5, UBTF, UCHL1, UCHL5, UCK2, UFL1, UGDH, UGP2, UGT8, UHRF1, UMPS, UNC45A, UNC45B, UPF1, UQCR10, URB1, URB2, USO1, USP10, USP11, USP14, USP28, USP48, USP5, USP7, USP9X, UTP11, UTP15, UTP18, UTP20, UTP25, UTP3, UTP4, UTP6, VAC14, VARS1, VAT1, VCAN, VCP, VDAC1, VDAC2, VDAC3, VIM, VKORC1L1, VPS35, VPS35L, VPS51, VRK1, VRTN, VTN, VWA8, WAPL, WARS1, WASHC4, WASHC5, WDHD1, WDR1, WDR11, WDR12, WDR18, WDR26, WDR3, WDR36, WDR43, WDR44, WDR46, WDR6, WDR74, WDR75, WNT1, WNT11, WNT8B, WNT9B, WRN, XIRP1, XPNPEP1, XPO1, XPO5, XPO6, XPO7, XPOT, XRCC5, XRCC6, YARS1, YARS2, YIF1B, YTHDC1, YTHDC2, YWHAB, YWHAE, YWHAG, YWHAH, YWHAQ, YWHAZ, ZBTB25, ZCCHC3, ZFYVE26, ZMPSTE24, ZMYM2, ZMYM3, ZMYM4, ZMYND8, ZNF292, ZNF326, ZNF483, ZNF512, ZRANB1, ZSCAN5A, ZW10

Column: Table_3.XLSX-Planilha2-Gene_names
Caption: samples, confirming the efficiency of EB decellularization (Supplementary Figure 5A). Mass spectrometry data analysis (**Supplementary Table 3**)  Click here for additional data file
Genes (1855): A1BG, AAAS, AACS, AARS1, AARS2, AASS, AATF, ABCB6, ABCD3, ABCE1, ABCF1, ABCF2, ABCF3, ABHD12, ACACA, ACAD10, ACAD11, ACAD9, ACADM, ACADSB, ACADVL, ACIN1, ACLY, ACO2, ACOT7, ACOT9, ACP1, ACSF2, ACSL1, ACSL3, ACSL4, ACTBL2, ACTG1, ACTL6A, ACTN1, ACTN2, ACTN3, ACTN4, ACTR1A, ACTR2, ACTR3, ADAMTS1, ADAMTS15, ADAMTS3, ADAMTSL4, ADAR, ADD1, ADH5, AFG3L2, AFM, AFP, AGK, AGPAT1, AGPAT5, AGPS, AGRN, AGTPBP1, AHCTF1, AHCY, AHSA1, AHSG, AIFM1, AIMP2, AK4, AKR1A1, ALDH18A1, ALDH1B1, ALDH2, ALDH3A2, ALDH4A1, ALDH6A1, ALDH7A1, ALG1, ALG3, ALKBH5, ALPL, ANAPC1, ANAPC5, ANAPC7, ANGPT1, ANP32E, ANXA1, ANXA5, ANXA6, AP1G1, AP1S2, AP2B1, AP3B1, AP3D1, AP3M1, APBB1, APMAP, APOA2, APOE, APRT, AQP1, AQR, ARCN1, ARF4, ARF5, ARF6, ARHGAP1, ARHGAP17, ARHGAP4, ARHGEF2, ARID3B, ARL1, ARL3, ARMC6, ARMC8, ARMCX1, ARMCX2, ARPC1A, ARPC1B, ARPC2, ARPC3, ARPC5, ARPC5L, ARSL, AS3MT, ASCC2, ASCC3, ASMTL, ASNS, ATAD1, ATG4B, ATIC, ATL2, ATP13A1, ATP1B1, ATP2A2, ATP5F1A, ATP5F1B, ATP5F1C, ATP5F1D, ATP5MG, ATP5MK, ATP5PB, ATP5PD, ATP5PO, ATP6AP1, ATP6V0C, ATP6V0D1, ATP6V1A, ATRX, ATXN10, AURKA, AURKB, B3GALT1, B4GALT4, BAG2, BANF1, BAX, BAZ1B, BCAM, BCAT1, BCCIP, BEND3, BGN, BIRC6, BLVRA, BLVRB, BMP1, BMP5, BMPER, BMS1, BOP1, BRAT1, BRIX1, BSG, BST2, BTAF1, BTBD10, BUB3, BUD31, BYSL, BZW1, BZW2, C1QBP, C1QTNF4, CACYBP, CAD, CALR, CAMK2D, CAND1, CANX, CAPN1, CAPZA1, CAPZA2, CAPZB, CARHSP1, CARM1, CASQ1, CAVIN1, CBR1, CBR3, CBS, CCAR2, CCDC141, CCDC150, CCDC178, CCDC80, CCNT2, CCT2, CCT3, CCT4, CCT5, CCT6A, CCT7, CCT8, CD59, CDC123, CDC16, CDC23, CDC34, CDC42, CDC42BPB, CDC73, CDCA7L, CDH1, CDH2, CDHR3, CDIPT, CDK5, CDK9, CDKN2AIP, CEBPZ, CECR2, CELF1, CENPV, CEP164, CER1, CFAP20, CFL1, CGNL1, CHAF1B, CHCHD3, CHD1, CHD1L, CHD2, CHD4, CHD7, CHEK1, CHERP, CHMP2A, CHMP4B, CHMP7, CHP1, CHST14, CHTF18, CHTOP, CIP2A, CISD2, CKAP4, CKAP5, CKB, CLASP2, CLIC1, CLIC4, CLPTM1, CLPX, CLTA, CLTC, CLU, CLUH, CMSS1, CNIH4, CNN2, CNOT1, CNOT9, COASY, COG5, COIL, COL11A1, COL12A1, COL18A1, COL1A1, COL1A2, COL21A1, COL22A1, COL2A1, COL3A1, COL4A1, COL4A2, COL4A3, COL4A5, COL4A6, COL5A2, COL6A1, COL6A2, COL6A3, COPA, COPB1, COPB2, COPG1, COPG2, COPS3, COPS4, COPS5, COPZ1, CORO1C, COX11, CPNE1, CPNE3, CPS1, CPSF1, CPSF2, CPSF3, CPSF7, CPT1B, CPT2, CPZ, CRABP1, CRABP2, CRISPLD1, CRKL, CRLF1, CRMP1, CRNKL1, CRTAP, CRYAB, CS, CSDE1, CSE1L, CSK, CSNK2A2, CSTA, CTBP1, CTBP2, CTHRC1, CTNNA1, CTNNA2, CTNNA3, CTNNB1, CTNNBL1, CTNND1, CTPS1, CTR9, CTSD, CUL3, CUL7, CWC22, CXCL12, CXorf38, CYB5R3, CYC1, CYP2S1, CYP51A1, DAD1, DAP3, DARS1, DARS2, DAZAP1, DBN1, DBT, DCAF13, DCAF7, DCAKD, DCD, DCPH1, DCTN2, DCUN1D5, DCXR, DDOST, DDX1, DDX10, DDX11, DDX17, DDX18, DDX20, DDX21, DDX23, DDX24, DDX27, DDX39A, DDX39B, DDX41, DDX46, DDX47, DDX5, DDX50, DDX52, DDX54, DDX56, DDX6, DECR1, DEK, DEPDC1B, DERL1, DES, DHCR7, DHFR, DHRS4, DHRS7B, DHX15, DHX16, DHX30, DHX36, DHX37, DHX38, DHX40, DHX9, DIMT1, DIPK2A, DIS3, DKC1, DKK3, DLAT, DLST, DMD, DNAAF5, DNAH17, DNAJA1, DNAJA2, DNAJA3, DNAJA4, DNAJB1, DNAJB11, DNAJB12, DNAJC10, DNAJC11, DNAJC13, DNAJC16, DNAJC2, DNM1L, DNM2, DNMT1, DNMT3A, DNMT3B, DNTTIP2, DPM1, DPPA4, DPYSL2, DRG1, DRG2, DSC2, DSG2, DSP, DSTN, DTYMK, DYNC1H1, DYNLT1, EARS2, ECHS1, EDC4, EDIL3, EEF1A2, EEF1G, EEF2, EFTUD2, EGFL7, EHD4, EI24, EIF2AK2, EIF2AK4, EIF2B4, EIF2B5, EIF2D, EIF2S2, EIF3A, EIF3B, EIF3D, EIF3E, EIF3F, EIF3I, EIF3K, EIF3L, EIF3M, EIF4A1, EIF4A2, EIF4A3, EIF4G1, EIF4G2, EIF5, EIF5B, EIF6, ELAC2, ELAVL1, ELOB, ELOC, ELP1, ELP2, ELP3, EMC1, EMC2, EMC8, EMD, EMG1, EMILIN1, EMILIN2, ENO1, EPB41L2, EPHX1, EPPK1, EPRS1, ERCC2, ERCC6L, ERG28, ERH, ERICH1, ERLIN1, ERLIN2, ERMP1, ESF1, ESYT1, ETF1, ETFA, ETFB, EVI5, EXD2, EXOSC10, EXOSC3, EYA3, FADS2, FAF2, FANCD2, FANCI, FAR1, FAR2, FARP1, FARSB, FASN, FASTKD1, FASTKD2, FASTKD4, FASTKD5, FBF1, FBL, FBLL1, FBLN2, FBN1, FBN2, FBXL12, FBXO2, FDFT1, FDXR, FEN1, FERMT2, FGA, FGF2, FHL2, FHOD1, FKBP10, FKBP4, FKBP5, FKBP8, FLAD1, FLII, FLNA, FLNB, FLNC, FLOT1, FLOT2, FN1, FOXRED1, FREM1, FREM2, FSCN1, FSIP2, FTH1, FTO, FTSJ3, FUBP3, FUS, FXR1, G3BP1, G3BP2, G6PD, GAK, GAL3ST1, GALC, GALE, GALK1, GANAB, GAPDH, GAPVD1, GAR1, GART, GBF1, GBP1, GCDH, GCN1, GDF6, GDI2, GEMIN4, GEMIN5, GET3, GET4, GFM1, GFM2, GFPT1, GFPT2, GHITM, GJA1, GLE1, GLG1, GLO1, GLRX3, GLS, GMDS, GMPS, GNA13, GNAI3, GNAS, GNB1, GNL1, GNL2, GNL3, GNL3L, GNPNAT1, GOLGA2, GOLT1B, GPC1, GPC2, GPC3, GPC4, GPC6, GPD2, GPI, GPX1, GPX4, GPX8, GRB7, GRHPR, GRID2, GRM1, GRPEL2, GRSF1, GRWD1, GSTCD, GSTK1, GSTO1, GSTP1, GTF2E1, GTF2H4, GTF2I, GTF2IRD2, GTF3C1, GTF3C2, GTF3C3, GTF3C4, GTF3C5, GTPBP1, GTPBP4, GUF1, GULP1, GYS1, H1-0, H1-10, H1-2, H1-4, H1-5, H2AC21, H3C1, H3C15, H4C1, HACD3, HACL2, HADH, HADHA, HADHB, HAPLN1, HAT1, HBS1L, HDAC1, HDAC2, HDHD5, HDLBP, HEATR1, HEATR3, HEATR6, HECTD1, HELLS, HIBADH, HIBCH, HK1, HK2, HM13, HMGCS1, HNRNPA0, HNRNPA2B1, HNRNPA3, HNRNPAB, HNRNPD, HNRNPF, HNRNPH1, HNRNPH2, HNRNPH3, HNRNPK, HNRNPL, HNRNPM, HNRNPR, HNRNPU, HNRNPUL1, HP1BP3, HPGD, HPX, HSD17B10, HSD17B11, HSD17B12, HSD17B4, HSD17B7, HSDL2, HSP90AA1, HSP90AB1, HSP90B1, HSPA14, HSPA4, HSPA5, HSPA8, HSPA9, HSPB1, HSPD1, HSPG2, HSPH1, HTATSF1, HTRA1, HTRA3, HTT, HUWE1, HYOU1, IARS1, IARS2, IDH1, IDH2, IDH3A, IDH3B, IDI1, IFI16, IGF2BP1, IGF2BP2, IGF2BP3, IGFBP7, IK, ILF2, IMMT, IMP3, IMP4, IMPDH2, INF2, INHBE, INTS11, INTS3, INTS4, INTS7, IPO11, IPO4, IPO5, IPO7, IPO8, IPO9, IQCB1, IQGAP1, IQGAP2, IST1, ISYNA1, ITGB1, ITIH4, IVD, JARID2, JUP, KARS1, KAT7, KDELR1, KDM1A, KDM2B, KDM3B, KDM5B, KDSR, KEAP1, KHDRBS1, KHSRP, KIDINS220, KIF11, KIF13B, KIF1A, KIF22, KIF23, KIF26A, KIF2A, KIFC1, KLHL7, KNDC1, KNTC1, KPNA2, KPNA3, KPNB1, KRR1, KRT18, L1TD1, L2HGDH, LACTB, LAMA1, LAMA2, LAMA4, LAMA5, LAMB1, LAMB2, LAMC1, LAP3, LARP1, LARP4, LARP4B, LARS1, LAS1L, LBR, LCLAT1, LDB1, LDB3, LDHA, LDHB, LEFTY1, LEFTY2, LEMD2, LEMD3, LENG8, LETM1, LGALS1, LIG1, LIG3, LIN28A, LMAN1, LMAN2, LMNA, LMNB1, LMNB2, LONP1, LONP2, LOXL2, LPCAT1, LPCAT3, LPCAT4, LRAT, LRBA, LRG1, LRPPRC, LRRC40, LRRC59, LRRK1, LSG1, LSM12, LSM14B, LSM3, LTBP1, LTN1, LUC7L3, LUM, LYZ, MACF1, MACROH2A1, MACROH2A2, MAD1L1, MAD2L1, MAD2L2, MAGED1, MAGED2, MAGT1, MAK16, MAP1S, MAP2K1, MAP2K2, MAP2K3, MAP2K4, MAP2K6, MAPK14, MAPK15, MAPK7, MAPRE2, MARF1, MAT2A, MAT2B, MATN2, MATR3, MBD1, MBOAT7, MCCC2, MCM2, MCM3, MCM4, MCM5, MCM6, MCM7, MCMBP, MDH2, MDK, MDN1, MED1, MED23, MEST, METAP1, METTL1, METTL13, METTL16, MFAP1, MFAP2, MFGE8, MGST1, MGST2, MGST3, MIF, MKI67, MLEC, MLH1, MMP15, MMS19, MOCS3, MOGS, MPDU1, MPP2, MPST, MRE11, MRPL1, MRPL10, MRPL11, MRPL16, MRPL19, MRPL23, MRPL3, MRPL38, MRPL43, MRPL44, MRPS2, MRPS22, MRPS24, MRPS27, MRPS28, MRPS31, MRPS34, MRPS5, MRPS9, MRS2, MRTO4, MSH2, MSH3, MSH6, MSMO1, MT-ATP6, MT-CO2, MTA1, MTA3, MTCH1, MTCH2, MTDH, MTFR1L, MTHFD1, MTHFD1L, MTHFD2, MTMR14, MTOR, MTPAP, MTX2, MVK, MYADM, MYBBP1A, MYEF2, MYH1, MYH10, MYH14, MYH15, MYH3, MYH4, MYH6, MYH7, MYH9, MYL1, MYL3, MYL4, MYL6, MYL7, MYLK, MYO18A, MYO1B, MYO1C, MYO1D, MYO6, MYO9B, MYOM1, MYOZ2, NAA15, NAA16, NACC1, NAGK, NAMPT, NAP1L1, NARS1, NARS2, NASP, NAT10, NBAS, NCAPD2, NCAPD3, NCAPG, NCBP1, NCLN, NCOA5, NCSTN, NDC1, NDUFA10, NDUFA5, NDUFA6, NDUFA9, NDUFB10, NDUFB4, NDUFS1, NDUFS2, NDUFS3, NDUFS8, NEB, NEBL, NEDD4, NEK9, NELFB, NES, NEXN, NID1, NID2, NIFK, NIP7, NIPBL, NIPSNAP1, NIPSNAP2, NLN, NLRC3, NLRP2, NOC2L, NOC3L, NOC4L, NOL10, NOL11, NOL6, NOL9, NOLC1, NOM1, NONO, NOP14, NOP2, NOP56, NOP58, NOP9, NPM1, NPM3, NRM, NRP2, NSDHL, NSF, NSUN2, NSUN5, NT5DC2, NTMT1, NTPCR, NUB1, NUBP2, NUCLEOLIN, NUDCD1, NUDCD2, NUDT16L1, NUF2, NUP107, NUP133, NUP155, NUP160, NUP188, NUP205, NUP210, NUP214, NUP35, NUP37, NUP43, NUP54, NUP58, NUP62, NUP85, NUP88, NUP93, NUP98, NXF1, NXN, OAT, OBSCN, OBSL1, OCIAD1, OCIAD2, OGA, OGDH, OGFR, OGT, OLA1, ORC2, ORC3, ORC5, OSBPL8, OSBPL9, OSTC, OTUB1, OXSR1, P4HA1, P4HB, PA2G4, PABPC1, PABPC4, PABPN1, PAFAH1B2, PAFAH1B3, PAICS, PALM2AKAP2, PAPOLG, PAPSS1, PARN, PARP1, PASK, PAXBP1, PBRM1, PCBP1, PCBP2, PCID2, PCK2, PCNA, PCOLCE2, PCYOX1, PDCD11, PDCD6IP, PDHA1, PDHB, PDIA3, PDIA4, PDIA6, PDK1, PDK3, PDLIM5, PDLIM7, PDPR, PDS5A, PDS5B, PDXDC1, PEA15, PELO, PELP1, PES1, PEX14, PFKL, PFKM, PFKP, PFN1, PFN2, PGAM5, PGD, PGK1, PGRMC1, PGRMC2, PHB1, PHB2, PHF6, PHGDH, PI4KA, PICK1, PIGK, PIGS, PIGT, PIGU, PIK3C2A, PIK3R4, PIP, PIP4K2A, PIP4K2B, PIP4K2C, PKM, PKMYT1, PKP2, PLAA, PLD3, PLEC, PLEKHA7, PLIN2, PLK1, PLOD1, PLPP1, PLSCR1, PMEL, PMPCA, PMPCB, PMS1, PMVK, PNKP, PNN, PNO1, PNPLA2, PNPLA4, PNPLA6, PNPT1, PODXL, POGZ, POLD1, POLD2, POLD3, POLE, POLR1A, POLR1B, POLR1C, POLR2A, POLR2B, POLR2C, POLR2E, POLR2H, POLR3A, POP1, POR, POU5F1, PPIA, PPIB, PPIL4, PPP1CA, PPP1CB, PPP1CC, PPP1R7, PPP1R8, PPP2R1A, PPP2R1B, PPP2R5E, PPP4R1, PPP4R3A, PPP6C, PPP6R3, PRDM14, PRDX1, PRDX2, PRDX3, PRDX4, PRDX5, PRDX6, PRIM1, PRKACB, PRKAG1, PRKAG2, PRKAR1A, PRKAR2A, PRKCI, PRKDC, PRKRA, PRMT1, PRODH, PRORP, PRPF19, PRPF31, PRPF38A, PRPF40A, PRPF6, PRPF8, PRPSAP1, PRSS23, PRSS3, PRXL2A, PSAT1, PSIP1, PSMA3, PSMA4, PSMA5, PSMA6, PSMB2, PSMC1, PSMC2, PSMC3, PSMC4, PSMC5, PSMC6, PSMD1, PSMD11, PSMD12, PSMD13, PSMD14, PSMD2, PSMD3, PSMD4, PSMD5, PSMD6, PSMD7, PSMD8, PSME4, PSPC1, PTBP1, PTBP2, PTBP3, PTCD3, PTDSS1, PTGES2, PTGES3, PTPMT1, PTPN1, PTPN12, PTPN9, PTRH2, PUM1, PUM3, PUS1, PUS7, PWP2, PXDN, PYCR1, PYGB, QKI, QRICH1, RAB10, RAB13, RAB14, RAB18, RAB34, RAB3A, RAB3B, RAB3D, RAB3GAP2, RAB43, RAB7A, RACK1, RAD50, RADIL, RAE1, RALY, RAN, RANBP1, RANBP2, RANBP9, RAP2C, RARS1, RARS2, RAVER1, RB1, RBM12B, RBM14, RBM15, RBM19, RBM25, RBM28, RBM39, RBM47, RBM8A, RBPMS, RCC1, RCC2, RCL1, RCN2, RCOR2, RDH11, RECQL, REEP5, RFC1, RFC2, RFC3, RFC4, RFC5, RHEB, RHOT1, RHOT2, RIC8A, RIF1, RIMOC1, RIN1, RIOX1, RNF213, RNH1, RNMT, RNPS1, RO60, RPA1, RPA3, RPEL1, RPF1, RPF2, RPL10, RPL10A, RPL11, RPL12, RPL13, RPL14, RPL15, RPL18, RPL18A, RPL19, RPL21, RPL22, RPL23, RPL23A, RPL24, RPL27, RPL27A, RPL28, RPL3, RPL30, RPL31, RPL32, RPL34, RPL35, RPL35A, RPL36, RPL37A, RPL38, RPL4, RPL5, RPL6, RPL7, RPL7A, RPL7L1, RPL8, RPL9, RPLP1, RPLP2, RPN1, RPN2, RPP30, RPS11, RPS12, RPS13, RPS14, RPS15A, RPS17, RPS18, RPS19, RPS2, RPS20, RPS23, RPS24, RPS25, RPS27, RPS27L, RPS3, RPS3A, RPS4X, RPS5, RPS6, RPS7, RPS8, RPS9, RPSA, RRAS2, RRM1, RRP1, RRP12, RRP1B, RRS1, RSF1, RSL1D1, RTCA, RTCB, RTN1, RTN3, RTN4, RTRAF, RTTN, RUVBL1, RUVBL2, S100A11, S100A9, SACM1L, SAE1, SAFB, SALL2, SAMHD1, SAMM50, SAP18, SAR1A, SARS2, SART3, SBDS, SCAF4, SCD, SCFD1, SCRN1, SDCBP, SDF4, SDHA, SEC11A, SEC13, SEC22B, SEC24A, SEC31A, SEC61A1, SEC63, SEH1L, SEMA3G, SEPTIN7, SEPTIN9, SERPINB9, SERPINE1, SERPINE2, SERPINH1, SETDB1, SF3A1, SF3A3, SF3B1, SF3B3, SF3B6, SFPQ, SFRP2, SFRP5, SGPL1, SH3PXD2B, SHMT2, SHPRH, SIGMAR1, SIN3A, SIRAL2, SIRT1, SKIC3, SKIC8, SKP2, SLC10A3, SLC16A1, SLC25A1, SLC25A11, SLC25A12, SLC25A13, SLC25A3, SLC25A4, SLC25A5, SLC25A6, SLC27A3, SLC27A4, SLC2A1, SLC30A5, SLC30A6, SLC39A7, SLC3A2, SLC4A7, SLC75A1, SLIRP, SLIT3, SMARCA1, SMARCA5, SMARCAD1, SMARCD2, SMC1A, SMC2, SMC3, SMC4, SMCHD1, SMG1, SMPD4, SMS, SMU1, SMYD1, SMYD3, SND1, SNRNP200, SNRPA1, SNRPD1, SNRPD2, SNRPD3, SNRPE, SNU13, SNX2, SNX27, SNX3, SNX4, SON, SPCS2, SPCS3, SPTAN1, SPTBN1, SPTLC1, SQSTM1, SRM, SRP14, SRP54, SRP68, SRP72, SRP9, SRPK1, SRPRB, SRPX, SRRT, SRSF1, SRSF10, SRSF11, SRSF3, SRSF6, SRSF7, SRSF9, SSB, SSBP1, SSR1, SSR4, SSRP1, STAG2, STAT1, STAT3, STAT5B, STK3, STK39, STK4, STOM, STOML2, STRAP, STT3A, STT3B, SUCLA2, SUCLG1, SUCLG2, SUGP2, SUGT1, SUMF2, SUN1, SUN2, SUPT16H, SUPT5H, SUPT6H, SURF4, SVIL, SYCP1, SYMPK, SYNCRIP, SYNE2, TAGLN, TARDBP, TARS1, TARS2, TAX1BP1, TBC1D15, TBC1D9B, TBCB, TBCD, TBCE, TBL3, TBPL1, TBXT, TCP1, TECR, TELO2, TENT2, TEP1, TEX10, TF, TFCP2, TFRC, TGFBI, TGM2, THADA, THOC2, THRAP3, THSD4, THUMPD3, THY1, TIMELESS, TIMM13, TIMM21, TIMM44, TIMM50, TINAGL1, TJP1, TJP2, TK1, TKT, TMBIM6, TMCO1, TMED1, TMED10, TMED2, TMED9, TMEM109, TMEM126A, TMEM14C, TMEM161A, TMEM167A, TMEM198, TMEM201, TMEM209, TMEM214, TMEM259, TMEM33, TMEM43, TMEM97, TMOD1, TMPO, TMTC3, TMX1, TNC, TNNC1, TNNI1, TNPO1, TNPO2, TNPO3, TOMM40, TOMM70, TOP1, TOP2A, TOP2B, TP53I11, TP53RK, TPI1, TPM1, TPM4, TPP1, TPR, TPRKB, TPT1, TRA2A, TRA2B, TRABD, TRAM1, TRAP1, TRIM23, TRIM24, TRIM28, TRIM33, TRIM55, TRIM71, TRIP11, TRIP12, TRIP13, TRMT10C, TRMT112, TRMT1L, TRRAP, TSFM, TSLIG3B, TSPAN10, TSR1, TTC27, TTF2, TTI1, TTI2, TTK, TTLL12, TTN, TTR, TUBA1B, TUBA1C, TUBA4A, TUBAL3, TUBB, TUBB2A, TUBB2B, TUBB3, TUBB4A, TUBB4B, TUBB6, TUBB8, TUFM, TUSC3, TXNDC17, TXNL1, U2AF2, U2SURP, UACA, UBA1, UBA2, UBA6, UBAP2L, UBE2K, UBE2N, UBE4B, UBR4, UBR5, UBTF, UCHL1, UCHL5, UCK2, UFL1, UGDH, UGP2, UGT8, UHRF1, UMPS, UNC45A, UNC45B, UPF1, UQCR10, URB1, URB2, USO1, USP10, USP11, USP14, USP28, USP48, USP5, USP7, USP9X, UTP11, UTP15, UTP18, UTP20, UTP25, UTP3, UTP4, UTP6, VAC14, VARS1, VAT1, VCAN, VCP, VDAC1, VDAC2, VDAC3, VIM, VKORC1L1, VPS35, VPS35L, VPS51, VRK1, VRTN, VTN, VWA8, WAPL, WARS1, WASHC4, WASHC5, WDHD1, WDR1, WDR11, WDR12, WDR18, WDR26, WDR3, WDR36, WDR43, WDR44, WDR46, WDR6, WDR74, WDR75, WNT1, WNT11, WNT8B, WNT9B, WRN, XIRP1, XPNPEP1, XPO1, XPO5, XPO6, XPO7, XPOT, XRCC5, XRCC6, YARS1, YARS2, YIF1B, YTHDC1, YTHDC2, YWHAB, YWHAE, YWHAG, YWHAH, YWHAQ, YWHAZ, ZBTB25, ZCCHC3, ZMPSTE24, ZMYM2, ZMYM3, ZMYM4, ZMYND8, ZNF326, ZNF483, ZNF512, ZRANB1, ZW10
